Paper: PMC11000624
Source: Rummagene, which extracts columns of genes from supplementary tables. Genes are given as human symbols even where the study used another organism, and not in the table's order.

Column: v319.xml-Table_1-Subject_Number
Genes (5): BAG6, GPANK1, CLIC1, C6orf47, PRB3
